Paper: PMC12152879
Source: Rummagene, which extracts columns of genes from supplementary tables. Genes are given as human symbols even where the study used another organism, and not in the table's order.

Column: mmc1.docx-0-genename
Genes (29): EGR1, HSPA2, IL18, HSD17B2, CCN1, COL6A2, DCT, TSHR, C3, GEMIN6, JUN, EPDR1, TACR1, IGF1, TYRP1, SCG2, OGDHL, COL3A1, PAX3, COL6A1, DYNC1I1, PLA2G12B, EPHB6, TYR, EGFL6, HSPA8, CXCR4, GPR65, MLANA
